Paper: PMC10816071
Source: Rummagene, which extracts columns of genes from supplementary tables. Genes are given as human symbols even where the study used another organism, and not in the table's order.

Column: ijms-25-01192.nxml-Table_2-Autism_Genes_with_Qualifying_De_Novo_Variants
Genes (19): COL4A1 ANKFN1 GABRA1 YTHDF1 OCM SLC41A2 EHMT1 PGAM5 KRAS USP20 MTMR4 SPEN HSPA1A SP8 GRIK1 TRPM2 ANKRD11 GOLGB1 KCNB1

Column: ijms-25-01192.nxml-Table_3-Gene
Genes (27): PGAM5 EIF3F GOLGB1 USP20 IVD KRAS MT-CO1 ANKRD11 SLC41A2 EHMT1 HSPA1A SPEN GABRA1 TRPM2 TCF20 THOC2 PRODH USP9X SP8 ANKFN1 COL4A1 NLGN4X OCM MTMR4 RERE GRIK1 KCNB1
